Paper: PMC10656869
Gene lists read by software from the paper's tables and supplementary files (Rummagene). Names were converted to human gene symbols, whatever the organism studied; row order is not kept.

Column: jir-16-5249.nxml--Variables
Caption: the marked total had the largest area under the curve (0.806; 95% CI, 0.718–0.895; **Table 5**)  Predictive Value of the Serum Immunoinflammatory Biomarker Levels for the Occurrence of Respiratory FailureIL-2IL-4IL-6IL-10IL-17IFN-γTNF-αTotal
Genes (5): IL10, IL17A, IL2, IL4, IL6
